Gene lists read by software from the paper's tables and supplementary files (Rummagene). Names were converted to human gene symbols, whatever the organism studied; row order is not kept.

Genes (7): SCN5A, SCN10A, KCNE3, KCND3, HEY2, ZFHX3, CACNA1C
Column: biomedicines-13-00027.nxml-Table_1-Gene

Paper: PMC11762830
